Source: Rummagene, which extracts columns of genes from supplementary tables. Genes are given as human symbols even where the study used another organism, and not in the table's order.

Genes (7): VCAM1, SPP1, GPX8, HLA-B, GABARAPL1, ARRB1, SGTA
Column: BMRI2021-5545312.nxml--Node
Caption: 7 were considered hub genes, including GABARAPL1, GPX8, SGTA, VCAM1, ARRB1, SPP1, and HLA-B (**Table 1**)  Hub genes in the PPI networkGABARAPL1GPX8SGTAVCAM1ARRB1SPP1HLA-B

Paper: PMC8275392
